Gene lists read by software from the paper's tables and supplementary files (Rummagene). Names were converted to human gene symbols, whatever the organism studied; row order is not kept.

Genes (8): ATP5PF, F2, F3, F5, F7, F8, F9, NDP
Column: 40529_2026_502_MOESM2_ESM.docx-2-Fraction

Paper: PMC13812227
